Gene lists read by software from the paper's tables and supplementary files (Rummagene). Names were converted to human gene symbols, whatever the organism studied; row order is not kept.

Genes (5): ADCY8, ESR1, GUCY1A1, PDE1C, PIK3C2G
Column: v1.xml-Table_3-Unnamed_5

Paper: PMC5771849
